Paper: PMC7749315
Source: Rummagene, which extracts columns of genes from supplementary tables. Genes are given as human symbols even where the study used another organism, and not in the table's order.

Column: pnas.2018138117.sd05.xlsx-Sheet1-Table_S5_Manually_curated_chaperones_list
Genes (155): HSP90AA1, HSPA14, DNAJA2, DNAJB8, HSPE1, PTGES3, DNAJB4, HSPA12A, HSPB9, DNAJB12, NUDC, CDC37L1, HIP1, HSPA1A, FKBP5, DNAJB1, BAG4, HSFY1, ODF1, DNAJC15, NUDCD1, HSPD1, HSPB1, DNAJC19, HYOU1, STIP1, BAG2, AIP, DNAJC17, HSPA12B, DNAJC12, HSF2, SUGT1, UNC45A, CCT6A, DNAJB6, CCT4, PFDN5, PSMD2, DNAJC27, IFT25, PPP5C, HACD3, DNAJB2, DNAJC28, DNAJB9, HSPA1L, RPN1, BBS10, TTC4, TTC1, DNAJA3, RPAP3, DNAJC30, AHSA1, HSPB7, CDC37, FKBP4, HSPA13, DNAJC2, HSF4, DNAJB13, HSPA6, FKBP8, DNAJC3, HSPB6, CCT7, SACS, DNAJC10, BAG5, DNAJA1, CCT3, DNAJC7, HSP90AB1, FKBP6, HSPA4L, DNAJB7, AARSD1, HSPA1B, HSPA5, NUDCD3, HSCB, HSPA4, DNAJC18, DNAJC22, DNAJB5, SGTA, CCT8, PTGES3L, DNAJB11, DNAJA4, DNAJC16, GAK, MKKS, CCT6B, CRYAA, DNAJC1, HSFX1, DNAAF11, DNAJC8, NACA2, DNAJC14, PPID, FKBPL, BTF3, BAG3, DNAJC4, USP19, DNAJC24, HSPB3, BAG6, HSPB8, HSPA8, SERPINH1, DNAJC6, PSMC1, PHB2, CRYAB, HSF1, BBS12, DNAJB14, DNAJC25, DNAJC5B, STUB1, CLPB, DNAJC21, CHORDC1, HSPB2, TRAP1, HSPA2, CCT2, DNAJC5, PSMD4, DNAJC5G, TCP1, NUDCD2, HSPH1, HSP90B1, ITGB1BP2, DNAJC9, VCP, BAG1, DNAJC11, CCS, UNC45B, FLVCR2, NACA, HSPBP1, CACYBP, CCT5, ADRM1, SEC63, HSPA9, PFDN2, DNAJC13
